Source: Rummagene, which extracts columns of genes from supplementary tables. Genes are given as human symbols even where the study used another organism, and not in the table's order.

Genes (5): CD44, CD86, CD14, CD80, CD40
Column: fimmu-09-01021.nxml--Surface_molecules
Caption: treated with NMG (20 mg SbV/kg/day) for 20 days; however, no improvement was observed (**1**)  Surface molecule expression in ex vivo and in vitro monocytesMediumCD14CD44HLA-DRCD86CD80CD40Programmed death ligand 1 (PD-L1)

Paper: PMC5958277
